Paper: PMC7136968 (part 3 of 3)
Source: Rummagene, which extracts columns of genes from supplementary tables. Genes are given as human symbols even where the study used another organism, and not in the table's order.

Column: EMMM-12-e11466-s004.xlsx-GeneSets-Tumor_Up_-_Breast_Cancer_Stroma_-_GSE31192
Caption: microarray data of CAFs or total stroma of various types of human cancer (see **Dataset EV2**)  Dataset EV2  Click here for additional data file
Genes (251): ABCC3, ABCC4, ADAM8, ADAMDEC1, ADCY7, ADORA3, ADPGK, AIM2, ALOX5, AMPD3, ANKRD22, AP4E1, APOC1, ARHGAP22, ARHGAP30, ARHGAP9, ARRB2, ASPM, ATAD2, ATP10A, AURKA, BCAT1, BCL11B, BCL2A1, BCOR, BIN2, BIRC3, BMAL2, BRCA2, C1QB, C1orf162, C3AR1, C3orf80, C5AR1, C5orf58, CALHM6, CBY3, CCN4, CCNA2, CCNE2, CCR5, CD163, CD300LF, CD48, CD52, CD53, CD80, CD84, CD86, CDK1, CDKN2B, CDKN3, CMPK2, COL10A1, COL11A1, COL8A1, COMP, CPPED1, CRTAM, CSNK1G1, CTHRC1, CTSB, CTSS, CXCL10, CXCL11, CXCL9, CXCR4, CYRIB, DAPK1, DCK, DENND11, DENND1A, DENND2D, DEPDC1, DHTKD1, DOCK5, DOK3, ELF4, EPSTI1, EVI2A, EZH2, EZR, F5, FAM107B, FCER1G, FCGR2A, FCGR2B, FCGR3A, FCGR3B, FCRL3, FGD3, FGD6, FGFR1OP2, FOXP3, FPR3, FYB1, GJB2, GLI4, GLRX2, GLS, GPR171, GPR68, GPR82, GREM1, GZMB, H2BC12L, HAUS2, HAVCR2, HEXIM1, HPS3, HTATIP2, IDH1, IFI30, IFI44, IFI44L, IFIT2, IGSF6, IKZF1, IL12RB1, IL18, IL21R, IL2RA, IL7R, INHBA, ITGAM, ITGAX, KCNAB2, KIF14, KLHL6, KNL1, KPNA2, KYNU, LAPTM5, LAT2, LCP1, LCP2, LEF1, LILRB1, LPAR5, LRRC15, LST1, MCM3AP, MCUB, MDFIC, METTL21A, MGAT4A, MICAL2, MID1IP1, MKI67, MMP1, MMP11, MMP9, MSR1, MYBL1, MYO18A, NCAPG, NCEH1, NEK2, NFATC2IP, NINJ2, NLRC3, NME8, NOX4, NPL, NSD2, NUP50, OAS1, OAS2, OLR1, OPA3, ORAI2, OSBPL3, PACC1, PARP12, PARP9, PCDH17, PEX13, PGK1, PIK3AP1, PIK3R5, PLAUR, PLEKHF2, PLPP4, PNP, RAB31, RAB5IF, RAB8A, RAD1, RAP2B, RGS1, RGS10, RLN1, RMI1, RNF213, RPS6KA1, RSAD2, RTKN2, RUNX1, SAMD9L, SAT1, SCML4, SDC1, SELPLG, SERPINB8, SERTAD4, SGO2, SLA, SLAMF6, SLBP, SLC11A1, SLC12A8, SLC19A1, SLC1A3, SLC1A4, SLC25A43, SLC2A5, SLC31A2, SLC38A1, SLC6A6, SLC7A7, SLCO2B1, SNX10, SOCS1, SP110, SQLE, ST8SIA4, SULF1, SYK, TAB3, TARP, TBX21, TFEC, TIPIN, TLR2, TM7SF3, TMEM164, TNFAIP8, TNFSF13B, TNFSF8, TNS3, TRD, TRIM14, TRIM59, UNC5B, VDR, VOPP1, WNK1, YBEY, YWHAH, ZBED2, ZMYM6

Column: EMMM-12-e11466-s004.xlsx-GeneSets-Tumor_Down_-_Breast_Cancer_Stroma_-_GSE31192
Caption: microarray data of CAFs or total stroma of various types of human cancer (see **Dataset EV2**)  Dataset EV2  Click here for additional data file
Genes (358): AADAC, AASS, ABCA5, ABCA8, ABLIM3, ACTA2, ACTG2, ADAM12, ADAM33, ADAMTS5, ADAMTS9, ADCYAP1R1, ADGRA2, ADGRA3, AFAP1L2, AIF1L, AKAP19, ALDH1A2, ALDH7A1, ALS2CL, AMOTL2, ANKRD20A1, ANKRD29, APBA1, AQP7, ARHGAP20, ARHGAP5, ARHGAP6, ARRDC3, ASTN1, ATL1, ATP13A4, ATXN3, B3GALT5, BBS2, BDKRB2, BNC1, BOC, BTNL9, C14orf132, C16orf89, C8orf88, CA6, CACHD1, CACNA1G, CAPN11, CAPN6, CAV1, CAVIN2, CCDC25, CCDC85A, CCL28, CD300LG, CD36, CDKN1C, CERS1, CLIC5, CLMN, CMYA5, CNN1, CNTN1, CNTNAP3, COL14A1, COL25A1, COL6A6, COLGALT2, CPE, CPXM1, CREB5, CSRNP3, CSRP1, CXCL2, CXCL6, CYYR1, DAAM1, DAAM2, DCLK1, DCX, DENND2A, DIPK2A, DLC1, DLK1, DLL1, DMD, DNAJC18, DPY19L2, DPYSL3, DUSP6, DYNC2H1, EBF1, EBF2, EBF3, ECRG4, EDN3, EDNRB, EEF1A1, EFNB2, EFNB3, EGFLAM, EGFR, EGR1, ENPEP, ENTREP1, EPHA2, FABP4, FAM13C, FAM184A, FHL1, FMN2, FOXP2, FREM1, FRMD6, FZD7, GALNT16, GALNT17, GAREM1, GARNL3, GHR, GIPC2, GNAI1, GNL1, GPC3, GPM6B, GPRASP3, GPRC5B, GRAMD2B, GRIA3, GSTA4, GSTM1, GSTM2, GSTM3, GSTM5, GULP1, HEPH, HGF, HIF3A, HLF, HOXA10, HOXA4, HOXA7, HOXD10, HOXD3, HOXD9, HPSE2, HS6ST2, HSPA12B, HTR2A, HYDIN, ID4, IGDCC4, IGF1, IGSF10, IL11RA, IL17RD, IL22RA2, INPP1, IQCN, ITIH5, ITM2A, JAM2, JUN, KALRN, KCNA1, KCNJ16, KCNMB4, KL, KLF11, KLHL13, KLHL29, KLK3, LAMA1, LAMA3, LARP6, LCA5, LDB2, LHFPL2, LIFR, LONRF1, LPAR1, LPAR4, LPL, LRFN5, LRP6, LRRN4CL, MAB21L1, MAGI1, MAMDC2, MAML2, MAP3K20, MARK1, MATN2, MCC, MEIS1, MEIS2, MEOX1, MEOX2, MICU3, MME, MMP16, MOCS1, MTURN, MUSK, MYH11, MYLK, NAP1L5, NCALD, NDE1, NDRG2, NES, NFATC4, NFIA, NFIB, NID1, NLGN1, NMNAT2, NOSTRIN, NOVA1, NR2F1, NR3C2, NRXN2, NTRK2, OLFML2A, PAK3, PAMR1, PCDH18, PCDH19, PCDHB4, PCDHB7, PDE5A, PDE7B, PDGFA, PDGFD, PDZD4, PDZRN3, PEAR1, PELI2, PENK, PGM5, PI15, PIGR, PIK3C2G, PLAGL1, PLCB1, PLD1, PLEKHH2, PLG, PLP1, PLPP3, PLXDC1, PON3, PPP1R12B, PPP1R14A, PROS1, PRRG3, PRTG, PSMC2, PTGS2, PTH2R, PTN, PTPN14, PTPN21, PTPRG, PYGO1, QPRT, RARA, RBFOX2, RBMS3, RBP7, RBPMS, RBPMS2, RCAN1, RELN, RGMA, RGS6, RHOBTB3, RHOJ, RPL37, RSPO1, RUNX1T1, SAMD5, SASH1, SCARA5, SCN4B, SELENOP, SEMA3G, SEMA5A, SEMA6A, SEMA6D, SESN3, SEZ6L2, SFRP1, SH3BGRL2, SH3D19, SH3PXD2B, SLC17A7, SLC22A3, SLC25A27, SLC25A36, SLC25A37, SLC7A3, SMAD3, SOBP, SORBS1, SOX17, SPATA6, SPRY1, SPRY2, SPTBN1, SRGAP1, SRPX, SSBP2, STON2, STOX2, STUM, SYNPO2, TAC1, TCF7L2, TDRP, TEAD1, TESC, TET1, TF, TGFBR3, THRB, TLCD5, TMEM178A, TMEM237, TMTC1, TNMD, TNS1, TP63, TPCN2, TRIL, TRIM2, TRIM9, TRMT9B, TRNP1, TRO, TSHZ2, TSHZ3, TTC28, TUB, TUSC3, TWIST2, UACA, UST, VEGFD, WASF3, WDR86, WIF1, WLS, ZBTB44, ZNF483, ZNF667, ZNF697, ZNF704, ZNF711, ZXDA

Column: EMMM-12-e11466-s004.xlsx-GeneSets-Tumor_Up_-_Liver_Cancer_Stroma_-_GSE45001
Caption: microarray data of CAFs or total stroma of various types of human cancer (see **Dataset EV2**)  Dataset EV2  Click here for additional data file
Genes (382): ABCA12, ABHD17C, ADAM12, ADAMTS12, ADAMTS14, ADGRG1, AGAP1, AGRP, AHNAK2, ALOX5, ANKRD22, ANLN, ANO8, ANXA2, AP1S3, ARHGAP11B, ARL9, ARMC9, ARSI, ASPM, ASTN2, AZIN2, BACE2, BFSP1, BICD1, BMAL2, BMP8A, BRIP1, BUB1, BUB1B, C12orf75, C2CD4A, C3orf80, C5orf46, CA12, CABYR, CALB2, CAPG, CBR3, CCDC74B, CCNB1, CCNE2, CCNJL, CCNO, CDC45, CDCA2, CDCA5, CDCA8, CDCP1, CDH3, CDK1, CDKN2A, CDKN2B, CDKN3, CDT1, CEACAM20, CEACAM7, CEND1, CENPA, CENPF, CENPK, CENPM, CENPN, CENPO, CENPU, CENPW, CEP55, CEP89, CERCAM, CHEK1, CHRNA5, CHST3, CHST6, CKAP2L, CKLF, CLTB, COL10A1, COL13A1, COL16A1, COL1A1, COL1A2, COL4A1, COL4A2, COL5A1, COL6A3, COMP, CORIN, COXFA4L3, CPNE7, CRMP1, CST1, CST2, CST6, CTSV, CXCL11, DBN1, DCBLD2, DCTN5, DDR1, DIAPH3, DIO2, DKK1, DLGAP5, DNAJB13, DRC11, E2F7, EDARADD, EDIL3, EFNA4, EGFL6, EGLN3, ELFN2, ENO2, EOGT, EPHA10, ETV1, EXTL1, F2R, F2RL2, FAM171B, FAM241B, FAM78B, FAM81A, FANCI, FAP, FBXO32, FDCSP, FERMT1, FGD6, FGF1, FHOD3, FKBP10, FNDC1, FOXF2, FOXM1, FRMD5, GAL3ST1, GAL3ST4, GALNT9, GAS2L3, GINS1, GJA1, GJB3, GOLM1, GPSM2, GPX8, GRAMD1A, GREM1, GTSE1, GULP1, H1-5, H2AC1, H2AC13, H2AC16, H2AC19, H2AC8, H4C1, HAS3, HELLS, HJURP, HMGA2, HOXB2, HOXB6, HTRA3, IBSP, IGFL2, IL11, INHBA, IQGAP3, IRX3, ITGA11, ITGA2, ITGA3, JPT1, KCND2, KDELR3, KIAA1549, KIF14, KIF15, KIF23, KIF24, KIF26B, KIF3C, KIF4A, KIFC1, KNL1, KREMEN2, KRT14, KRT17, KRT23, KRT6B, LAMA1, LAMB3, LAMC2, LARP6, LEMD1, LIMK1, LMNB2, LOXL2, LRATD1, LYPD1, MAGED4B, MATN3, MBOAT2, MCM2, MCM4, MCU, MELK, MELTF, MEX3A, MEX3B, MISP, MKI67, MMP11, MMP12, MMP14, MMP7, MND1, MNMIP1, MNX1, MORN4, MPZL1, MSANTD3-TMEFF1, MXRA8, MYOF, MZT1, NABP2, NALF2, NECTIN4, NEK2, NFE2L3, NMB, NOX4, NPAS2, NPTX1, NSD2, NTM, NUF2, NUSAP1, NXPH4, OIP5, OSBPL3, OXTR, P3H4, P4HA2, PADI2, PAQR4, PCDH7, PCDHB2, PCLAF, PDLIM7, PDPN, PDZD2, PDZK1IP1, PFKP, PGM2L1, PHLDA2, PI3, PIERCE2, PITX1, PKD2L1, PKM, PLAU, PLEK2, PLP2, PMEPA1, PML, PODNL1, POSTN, PPEF1, PPP1R14B, PPP1R14C, PRC1, PRELID3A, PRTFDC1, PSMC3IP, PTGFRN, PTHLH, PTK7, PTTG1, PYCR1, RAB3B, RAB42, RACGAP1, RAD51AP1, RECQL4, RELL1, RHBDL2, RHOV, RIBC2, RIMKLA, RMI2, RRM2, RUNX1, S100A11, S100A2, S100A3, S100A6, SAPCD2, SEMA3C, SEMA4F, SEZ6L2, SFN, SFRP4, SGPP2, SKA3, SLC12A8, SLC16A3, SLC2A1, SLC30A6, SLC4A3, SLC6A8, SLC7A1, SLC7A11, SMCO2, SMPX, SMYD3, SOX4, SPC24, SPC25, SPECC1, SPEG, SPINK1, SPINT1, SPOCD1, SPOCK1, SPP1, SPTBN5, SRPX2, SRRM3, STC2, STK36, STK39, STRA6, SULF1, TAFA5, TANC2, TDG, TEAD2, TEDC2, TESMIN, TFCP2L1, TGFB2, TGFBR1, TK1, TLDC2, TMEM130, TMEM132A, TMSB15A, TNFAIP6, TNNT1, TOP2A, TP53I3, TPM1, TREM2, TRIM46, TRIM59, TRIM6, TRIP13, TROAP, TSPAN15, TSPO2, TTC39A, TUBB3, TWIST1, TYMS, UBASH3B, UBD, UBE2C, UBE2T, UHRF1, ULBP1, VCAN, VDR, VWA1, WDHD1, WNT2, ZBTB41, ZNF469, ZNF761, ZSCAN20, ZWINT

Column: EMMM-12-e11466-s004.xlsx-GeneSets-Tumor_Down_-_Liver_Cancer_Stroma_-_GSE45001
Caption: microarray data of CAFs or total stroma of various types of human cancer (see **Dataset EV2**)  Dataset EV2  Click here for additional data file
Genes (378): A1BG, A1CF, AADAC, ABAT, ABCA8, ABCB11, ABCB4, ABCC2, ABCC6, ABCG5, ABCG8, ACADSB, ACMSD, ACOT12, ACSM2B, ACSM5, ADAMTS13, ADH1A, ADH1B, ADH1C, ADH4, ADH6, AFM, AFP, AGMAT, AGMO, AGTR1, AGXT, AGXT2, AHSG, AKR1C4, AKR1C8, AKR1D1, AKR7L, ALB, ALDH1L1, ALDH4A1, ALDH6A1, ALDH8A1, ALDOB, AMBP, AMDHD1, ANG, ANGPTL3, ANGPTL8, ANXA10, AOX1, APOA1, APOA2, APOA4, APOA5, APOB, APOC1, APOC2, APOC3, APOC4, APOF, APOH, APOM, AQP7, AQP9, AR, ARG1, ASGR1, ASGR2, ASPG, ASS1, AZGP1, BAAT, BBOX1, BCHE, BDH1, BEX1, BHMT, BHMT2, BMPER, C2orf72, C4BPA, C4BPB, C5, C6, C7, C8A, C8B, C8G, C9, CCBE1, CCL14, CCL16, CCL19, CCL21, CD5L, CDHR5, CDO1, CES1, CFH, CFHR1, CFHR2, CFHR4, CLEC1B, CLEC3B, CLEC4G, CLRN3, CNTFR, COLEC10, CP, CPB2, CPN1, CPN2, CPS1, CREB3L3, CRHBP, CTH, CUX2, CXCL12, CYB5A, CYP1A2, CYP26A1, CYP27A1, CYP2A13, CYP2A7, CYP2B6, CYP2C19, CYP2C9, CYP2D6, CYP2E1, CYP2J2, CYP39A1, CYP3A4, CYP3A5, CYP3A7, CYP4A11, CYP4A22, CYP4F11, CYP4F12, CYP4F2, CYP4F3, CYP7A1, CYP8B1, DAO, DCXR, DDC, DEFA3, DEPDC7, DIO1, DMGDH, DPT, EHHADH, EPB41L4B, EPHX1, EPHX2, ETNPPL, F11, F12, F13B, F2, F7, F9, FABP1, FAM107A, FAM151A, FBP1, FCN2, FETUB, FGA, FGB, FGG, FGL1, FMO3, FMO5, FOSB, FTCD, FXYD1, FYB2, G6PC1, GAS2, GATM, GBP7, GC, GCGR, GFRA1, GHR, GLDC, GLS2, GLYAT, GLYATL1, GLYCTK, GNMT, GPAM, GPLD1, GPT, GPT2, GPX3, GREM2, GSTA2, GSTA5, GYS2, HAAO, HABP2, HAL, HAMP, HAO1, HAO2, HBA2, HBB, HBD, HGD, HGFAC, HJV, HLF, HOGA1, HP, HPR, HPX, HRG, HSD11B1, HSD17B13, HSD17B2, HSD17B6, IDO2, IGFALS, IGFBP1, ITIH1, ITIH2, ITIH3, ITIH4, ITLN1, KCNK17, KHK, KLB, KMO, KNG1, LBP, LDHD, LEAP2, LECT2, LEPR, LGSN, LIPC, LRCOL1, LRRC7, MAOA, MASP1, MASP2, MAT1A, MBL2, MFAP4, MLIP, MLXIPL, MPPED1, MT1E, MT1G, MT1H, MTTP, MYRIP, NAT8, NEU4, NPW, NR0B2, NR1I2, NR1I3, NTRK3, NUGGC, OGDHL, OGN, OIT3, ORM1, ORM2, OTC, PAH, PAQR9, PCK1, PDK4, PFKFB1, PGA3, PGLYRP2, PI16, PKLR, PLA2G12B, PLG, PLGLB1, PLGLB2, PLIN4, PLIN5, PON1, PON3, PRAP1, PROC, PRODH2, PROZ, PTGDS, RAB26, RANBP3L, RBP4, RBP5, RDH16, REEP6, RERGL, RGN, RIDA, RORC, RTP3, SAA1, SAA2, SAA4, SARDH, SCARA5, SCGN, SCN7A, SELENBP1, SELENOP, SERPINA10, SERPINA4, SERPINA5, SERPINA6, SERPINA7, SERPINC1, SHBG, SHMT1, SLC13A5, SLC17A1, SLC17A2, SLC17A4, SLC1A2, SLC22A1, SLC22A10, SLC22A7, SLC22A9, SLC25A18, SLC25A47, SLC27A2, SLC27A5, SLC28A1, SLC2A2, SLC38A3, SLC38A4, SLC39A5, SLC47A1, SLC51A, SLC6A1, SLC6A13, SLC7A2, SLCO1B1, SMLR1, SMOC1, SORD, SPP2, SRD5A2, SRL, SSTR1, STAB2, STEAP4, SULT2A1, TAT, TDO2, TENM1, TF, TLCD4, TM4SF5, TMT1A, TNXB, TPPP2, TTC36, TTPA, TTR, UGT1A6, UGT1A8, UGT2B10, UGT2B11, UGT2B15, UGT2B4, UGT2B7, UPB1, UROC1, USH2A, VTN, XDH, ZG16

Column: EMMM-12-e11466-s004.xlsx-GeneSets-AK_UP_-_AK_v_NS_GSE2503
Caption: microarray data of CAFs or total stroma of various types of human cancer (see **Dataset EV2**)  Dataset EV2  Click here for additional data file
Genes (224): AAMDC, ABHD2, ADAM23, ADAMDEC1, ADGRF5, AIM2, ALOX12B, ANKRD11, APOBEC3A, APOL1, ARHGAP4, ATP1B2, ATP8A2, BRCA2, BRD2, BST2, CAMK1D, CCL5, CCND2, CD2, CD24, CD3G, CD58, CD7, CD93, CDK13, CEP135, CFB, CHAC1, CKAP4, CLEC7A, COA1, COL1A1, COL5A1, COMP, CRH, CSF2RA, CXCL10, CXCL9, CXCR3, CXXC4, CYFIP2, CYP2A6, DEFB4A, DESI2, DHX35, DIO2, DLG4, DPYS, DSC2, DVL3, DYNC1LI2, DYRK1A, EIF3A, ELL2, ENC1, ESF1, FAM120C, FETUB, FLRT3, FLT3LG, FNBP1, FSCN1, GABBR1, GALNT6, GAS1, GBP1, GGT5, GNLY, GOLGA2, GPR22, GPRC5A, GZMB, GZMH, HELLS, HERC6, HLA-DOB, HS3ST3A1, HYAL4, IFI27, IFI6, IFNAR2, IGF1R, IGF2, IGFBP2, IL36G, IL6ST, IL7R, INHBA, IRF7, ISG15, ISG20, ITGAX, ITM2C, IVL, JADE2, KAT6A, KCNQ2, KDM6B, KRAS, KRT16, KRT17, KRT6A, KRT6B, KRT7, KRT75, KRT9, KYNU, LAMP5, LCK, LGALS2, LILRB1, LMOD1, LRRFIP1, LSM12, LYN, LYZ, MAPK8, MGAT5, MICAL1, MMP1, MMP11, MMP14, MMP9, MX1, MX2, MYO10, MYO6, NDRG4, NEU2, NIBAN1, NKG7, NLGN4X, NRL, NRXN2, NSD2, NUP62CL, OASL, ONECUT1, OSGIN2, PCDHGA9, PDPN, PI3, PLA2G3, PLBD1, PLEK, PLEKHM1, PML, POU1F1, POU5F1, PPFIBP1, PPIA, PPIG, PPP1R16B, PRKCI, PRRC2C, PSD3, PTHLH, PTPRC, QPCTL, RAB31, RAC2, RAP2A, RASGRP2, RBM25, REEP2, RGS5, RHCG, RHOH, S100A12, S100A7, S100A9, SAMD9, SCAF11, SEC14L1, SEMA3B, SEMA4D, SERINC2, SERPINB13, SERPINB3, SIGLEC6, SKIL, SLC7A1, SLC7A8, SLPI, SMOX, SOS2, SP100, SP110, SPRR1A, SPRR1B, SPRR2B, SPRR3, SPTLC2, SQLE, SRPK2, STAT1, STYK1, SV2A, SYK, TAPT1, TARP, TCF3, THEMIS2, TNC, TOP1, TOP2A, TREX2, TRIM46, TSC22D2, UBXN4, UGCG, UGT2B15, ULBP2, UPP1, USH1C, VPS13A, WASHC4, WWTR1, XAF1, XCL1, YKT6, ZC3H15, ZNF688

Column: EMMM-12-e11466-s004.xlsx-GeneSets-AK_DOWN_-_AK_v_NS_GSE2503
Caption: microarray data of CAFs or total stroma of various types of human cancer (see **Dataset EV2**)  Dataset EV2  Click here for additional data file
Genes (170): ABCA3, ABHD6, ACACB, ACADL, ACOT1, ACP6, ACSBG1, ADAM22, ADGRL3, ADIPOQ, AGR2, ALDH1A1, ALDH3A2, AMY2B, ANKH, ANKRD1, AP4S1, APOC1, APOE, ASIC3, BBS9, BRD8, C17orf75, C6, CA3, CAPN11, CAPN3, CASP10, CASR, CCDC7, CCL27, CDKL3, CDO1, CHI3L1, CLDN3, CLSTN3, CNGA1, CRAT, CRYGA, CST5, CYP27A1, CYP39A1, CYP3A5, CYP3A7, CYP4F2, DCC, DCT, DHRS2, DYRK1B, EPOR, EPPIN, FABP7, FADS2, FASTKD2, FBXW10B, FNBP1L, FOXC1, GATA3, GATM, GHR, GLRB, GNRH1, GPD1, GRB14, GSDMB, GSG1, GSTA3, GUCA1A, GULP1, GYG2, HADH, HP, HSD11B1, HSD17B2, HSD3B1, IFIH1, IL4I1, KCNC4, KRT15, KRT20, L3MBTL1, LHX2, LIPE, LMO1, LPL, MAOA, MAPRE3, MAPT, MARK2, MC2R, MCCC1, MCHR1, MECR, MLANA, MNAT1, MPC1, MSMB, MUC1, MUC5B, MUC7, MYEF2, NAT2, NCKIPSD, NDUFA7, NEK1, NFIB, NFYA, NLE1, NME5, NNAT, NOL10, NVL, OGN, OTUD4, PCLO, PDE5A, PEX11A, PFKFB1, PIGQ, PIGZ, PIK3C2G, PKIA, PLIN1, PLLP, PPARG, PPP1R1A, PXMP2, PYHIN1, RADX, RARRES1, RBP4, RDH5, RETREG1, RNF125, ROPN1B, RPRM, RUFY3, SAPCD1, SCD5, SCEL, SCGB2A1, SGCG, SH3GL3, SLC26A3, SLC27A2, SLC47A1, SLCO4C1, SLIT1, SMARCA1, SNN, SNX13, SORD, SYN2, TAC1, TACR3, TFRC, TMEM97, TRMO, TTC38, TTLL4, USH1C, WDR59, ZNF117, ZNF141, ZNF154, ZNF273, ZNF41, ZNF43, ZNF528, ZNF695

Column: EMMM-12-e11466-s004.xlsx-GeneSets-AK_UP_-_AK_v_NS_GSE3107
Caption: microarray data of CAFs or total stroma of various types of human cancer (see **Dataset EV2**)  Dataset EV2  Click here for additional data file
Genes (387): ABCC1, ABCC5, ACSL3, ADAM23, ADAMDEC1, ADAMTS2, ADM, AGPS, AKIP1, AKIRIN2, AKR1B10, AKR1C2, ANGPTL2, ANK2, ANKRD29, ANLN, AP1S3, ARG1, ARG2, ARID5B, ARL4C, ASPN, ATP1A1, ATP1B3, ATP6V1D, AVPI1, B4GALT1, BASP1, BICC1, BNC1, BOLA3, BPGM, C5orf22, CALML3, CALML5, CAMTA1, CCDC178, CCDC86, CCN1, CCN2, CCNB1, CCT5, CD200, CD24, CD36, CDC20, CDH11, CDK2AP1, CDKN2A, CDKN3, CDSN, CDV3, CEMIP, CENPE, CENPF, CENPN, CENPW, CEP55, CFAP251, CHN1, CHST2, CILP, CKS2, CLCA2, CLEC1A, CLEC2B, CLEC7A, CLIC6, CNFN, CNN3, COL11A1, COL15A1, COL3A1, COL4A1, COL4A2, COL5A2, COL6A3, COMP, CRISPLD2, CSRP2, CSTA, CTHRC1, CTSB, CXCL12, CXCL9, CXCR4, CYCS, CYRIA, DCAF13, DEFB4A, DIO2, DLGAP5, DLX1, DLX2, DNASE1L3, DPH3, DSC1, DSC2, DSG3, DST, DUSP14, DVL3, DYNLL1, DYNLT3, EDNRA, EIF2AK2, EIF4G2, ELL2, EN1, ENAH, ENO1, ENPP1, ENTPD3, EPAS1, EREG, ETV6, FABP5, FAM162A, FAM89A, FBLIM1, FBXO45, FHDC1, FIBIN, FMNL3, FMO3, FOSL1, FRAS1, GABRP, GALNT5, GALNT6, GDA, GDF10, GEM, GGCT, GGH, GJB2, GJB6, GLRX3, GPR15LG, GPRC5A, GPX2, GRIN2D, GSDME, GSPT1, GSTP1, GTF3C6, H2AC8, H2BC12, H3C1, H3C3, HDGFL3, HIGD1A, HMCN1, HOMER2, HSPA2, HSPA8, HTR3A, ID2, IFI27, IFI44L, IGF1, IGFBP4, IGFL1, IL36G, IL36RN, INHBA, ISCA1, ITGA6, ITGBL1, IVL, JCAD, KCNJ15, KIRREL1, KLK5, KPNA1, KPNA2, KRT16, KRT17, KRT34, KRT6A, KRT6B, KRT6C, KRT75, KRT78, KRT9, LAD1, LAMA2, LCE3D, LDHA, LEF1, LIMA1, LIPA, LMO4, LRATD1, LRRC15, LRRC59, LUM, LYZ, MACROH2A1, MAFB, MAP7D2, MAPK6, MBD2, METTL5, MIS18A, MKI67, MLLT11, MN1, MPHOSPH9, MPZL2, MRPL32, MRPS6, MSANTD3, MSR1, MTCH2, MTCL1, MTUS1, MXD1, MYC, MYO1B, MYO1D, NDRG4, NDUFB4, NDUFB9, NEFL, NEFM, NETO2, NLGN4X, NPR3, NRBF2, NREP, NTRK2, NUSAP1, OAS2, OASL, ODC1, OGFOD1, PALLD, PCDH7, PCLAF, PDCD2L, PDE4B, PDE7A, PDGFD, PGBD5, PGCKA1, PGM2, PI3, PKM, PLA2G2A, PLBD1, PLCD4, PLPP4, PMEL, PNO1, PNP, PPIF, PRC1, PRELID1, PRKDC, PROM1, PRR9, PRRX1, PRSS23, PRXL2A, PSMG1, PTP4A1, PTTG1, RAB22A, RAB31, RAB5IF, RCAN1, RDH10, RFTN1, RGS20, RGS5, RIMS3, RND3, RNF19B, RRM2, RUNX1, S100A16, S100A2, S100A7, S100A8, S100A9, SAMD9, SAT1, SCD, SELENOT, SERPINB13, SERPINB3, SERPINB4, SERPINB5, SERPINE2, SERTAD4, SESN3, SFRP1, SFRP2, SGK1, SHISA9, SIK1, SIPA1L2, SLC16A1, SLC1A4, SLC25A37, SLC2A1, SLC39A6, SLC39A8, SLC5A3, SLC5A6, SLC7A1, SLC7A5, SLC7A8, SLIRP, SLPI, SMOC2, SMOX, SNRPD1, SOCS2, SOCS3, SOX7, SPINK7, SPRR1A, SPRR1B, SPRR2B, SPRR2G, SPRR3, SPRY4, SQLE, SRD5A3, SRPX, SSX2IP, STEAP4, STK17A, STMN2, SUB1, SULF2, SUMO3, SUSD4, TAP2, TCF12, TENM2, TFCP2L1, TGFBR1, THBD, THBS1, THY1, TM4SF1, TMEM131L, TMEM14A, TMEM64, TNC, TNFRSF10B, TNFRSF21, TOP2A, TPBG, TPD52L1, TPM4, TPX2, TRIB2, TRIM22, TRPS1, TSC22D2, TUBA1C, TUBB2A, TUBB2B, TUBG1, TXNDC17, TYRP1, UBE2C, UBE2F, UBE2J1, UBE2L3, UCHL3, USP2, VSIG10L, VSNL1, WDR1, WFDC12, WNT5A, YKT6, YOD1, YWHAQ, YWHAZ, ZFHX4, ZMAT3

Column: EMMM-12-e11466-s004.xlsx-GeneSets-AK_DOWN_-_AK_v_NS_GSE3108
Caption: microarray data of CAFs or total stroma of various types of human cancer (see **Dataset EV2**)  Dataset EV2  Click here for additional data file
Genes (56): ADH1B, ADIPOQ, AHNAK, ANKRD33B, APOE, BLTP1, BOLA2, BTC, CCL27, CD207, CLDN11, CNTNAP3, COXFA4L3, CYP4B1, DCUN1D1, DLG2, EEF1D, EGLN3, FABP7, FCGBP, FOLR1, GATA3, GATM, GJB4, GPLD1, GSN, HSD11B1, HSD3B1, IL37, JCHAIN, KRT77, LEPR, N4BP2L1, NDE1, OGN, PDK4, POU2F3, PREPL, RAB3B, RAB3IP, RGS12, RPL14, RPL27A, RPL38, RPS19, SAPCD1, SCEL, SELENOP, SGCG, SP8, SPAG11A, SUSD2, TMCO5A, TMEFF2, WIF1, YBX3

Column: EMMM-12-e11466-s003.xlsx-UpstreamRegulators_comparison-IPA_output_FDR_0_05_Log2R_1
Caption: with unfiltered “Diseases & Functions” and “Upstream Regulators” for all comparisons are provided in **Dataset EV1**  Dataset EV1  Click here for additional data file
Genes (461): ACIN1, ACTN4, ADAR, AHR, AIP, AIRE, ALX4, ALYREF, APBB1, APC, APOE, AR, ARHGAP35, ARID1A, ARID2, ASCL1, ASCL2, ASF1A, ASXL1, ATF2, ATF3, ATF6, ATN1, ATOH7, BAD, BAHD1, BARD1, BARX2, BAZ1A, BCL6, BCLAF1, BHLHE22, BMAL1, BMI1, BRCA1, BTG2, BTRC, C1QBP, CALCOCO1, CALR, CARM1, CASZ1, CBFB, CBX1, CBX3, CBX4, CBX5, CCDC62, CCND1, CCNE1, CDC20, CDC27, CDK8, CDKN1A, CDKN2A, CDKN2C, CDX1, CDX2, CEBPA, CEBPB, CEBPD, CEBPZ, CIC, CITED1, CKS2, COMMD3-BMI1, CREB1, CREBBP, CTBP1, CTNNB1, CUL4B, CUX1, CUX2, CXXC5, DAB2IP, DACH1, DAPK3, DDX20, DDX5, DHX9, DLX1, DLX2, DLX3, DLX4, DLX5, DLX6, DMAP1, DMRT1, DNAJB6, DNMT3A, DNMT3B, DNTTIP1, E2F1, E2F2, E2F3, E2F4, E2F6, E2F7, E2F8, EBF2, EDF1, EGR1, EGR2, EGR3, EHF, EID1, EIF4E, ELK1, EN1, EN2, EOMES, EP300, EPAS1, EPC1, ERG, ESR1, ESR2, ETS1, ETS2, ETV4, ETV5, EZH2, FEV, FEZF2, FHL2, FOS, FOSB, FOSL1, FOSL2, FOXA1, FOXA2, FOXC1, FOXC2, FOXF1, FOXF2, FOXG1, FOXH1, FOXL2, FOXM1, FOXO1, FOXO3, FOXP1, FOXP3, FUBP3, GABPB1, GABPB2, GAS7, GATA1, GATA2, GATA3, GATA4, GATA6, GBX2, GLI1, GLI2, GLI3, GPBP1, GTF2I, H1-4, H2AZ1, HAND2, HDAC1, HDAC2, HDAC3, HDAC4, HDAC5, HDAC6, HDAC7, HES1, HESX1, HEY1, HEY2, HIC1, HIF1A, HIVEP3, HLX, HMGA1, HMGB2, HMGN5, HMX2, HNF1A, HOXA10, HOXA13, HOXA3, HOXB13, HOXB8, HOXB9, HOXC8, HOXC9, HOXD3, HOXD4, HTT, ID1, ID2, ID3, ID4, IGF2BP1, IKZF1, ING2, IRF3, IRF4, IRS1, IRX4, ISL1, ISX, JAK2, JARID2, JMJD1C, JMJD6, JUN, JUND, KAT2B, KAT6A, KDM3A, KDM4A, KDM5B, KITLG, KLF4, KLF5, KLF6, KMT2A, KMT2D, LEF1, LIN9, LMX1B, LPXN, MAFB, MAFG, MAGED1, MAML1, MAPK12, MBD1, MBD2, MECP2, MED1, MED12, MED17, MEF2A, MEF2B, MEF2C, MEN1, MEOX1, MITF, MRTFA, MRTFB, MSC, MSX1, MSX2, MTA1, MTF1, MTPN, MUC1, MXI1, MYB, MYBL1, MYBL2, MYC, MYF5, MYF6, MYOCD, MYOD1, MYOG, MYRF, MYT1, NAB2, NCOA3, NCOR1, NDN, NEUROG1, NF1, NFATC2, NFIB, NFIC, NFIX, NFKB1, NFYA, NFYB, NFYC, NKX2-1, NKX2-3, NKX2-5, NKX3-1, NOTCH1, NOTCH2, NOTCH3, NOTCH4, NR1D2, NR1H2, NR1H3, NR2C1, NR2C2, NR3C1, NR3C2, NR4A1, NR4A2, NR4A3, NR5A1, NRIP1, NUPR1, ONECUT2, OSTF1, OTX2, PAX3, PAX6, PAX7, PAX8, PAX9, PBRM1, PGR, PHC1, PIAS1, PIAS3, PIN1, PITX1, PITX2, PKN1, PLSCR1, POU4F1, POU5F1, PPARA, PPARD, PPARG, PRAME, PRDM5, PRKCB, PRRX1, PTF1A, PUS1, PYCARD, RARA, RARB, RARG, RB1, RBCK1, RBL1, RBL2, RBPJ, RCAN1, RELA, REST, RNF187, RNF2, RORA, RORC, RPRD1B, RRP1B, RUNX1, RUNX2, RUNX3, RXRA, S100A4, SATB1, SATB2, SCX, SF3B2, SHOX, SIRT1, SIX1, SKI, SKP1, SMAD1, SMAD2, SMAD3, SMAD4, SMAD5, SMAD6, SMAD7, SMARCA2, SMARCA4, SMARCB1, SMARCE1, SNAI1, SNAI2, SNIP1, SNW1, SOX10, SOX11, SOX2, SOX4, SOX5, SOX6, SOX7, SOX8, SOX9, SP1, SP2, SP3, SP7, SPAST, SPI1, SPIB, SREBF2, SRF, SRSF1, SRSF2, SSRP1, STAT3, STAT5A, STAT5B, SUB1, SUFU, SUZ12, TAF1, TAF4, TAF4B, TAL1, TAS1R2, TBX2, TBX5, TCF3, TCF4, TCF7, TCF7L2, TCL1A, TEAD1, TEAD2, TEAD3, TEAD4, TFAP2B, TFAP2C, TFCP2, TFDP1, TGIF1, THRA, THRB, TLX1, TOB1, TOX3, TP53, TP63, TP73, TRIM16, TRPS1, TSPYL5, TWIST1, TWIST2, UBE2L3, UBN1, URI1, UXT, VAX2, VDR, VENTX, WWTR1, YAP1, YBX1, YY1, ZBED6, ZBTB16, ZBTB17, ZBTB48, ZEB1, ZEB2, ZFHX3, ZFP36, ZFP57, ZIC1, ZIC2, ZMIZ2, ZNF217, ZNF384
